Paper: PMC12169532
Source: Rummagene, which extracts columns of genes from supplementary tables. Genes are given as human symbols even where the study used another organism, and not in the table's order.

Column: pone.0325700.s010.xlsx-Table_S4-Table_S4_List_of_genes_that_upon_knockdown_KD_led_to_transcriptional_signitures_similar_to_the_input_DEG_set_of_CRC_or_LIHC_and_their_KEGG_enrichment
Genes (520): ACAA1, ACACA, ACADM, ACADSB, ADCK2, ADGRA3, ADK, ADPGK, ADRA2A, AHRR, AK3, AK4, AKAP13, AKR1C3, AKT1, AKT2, AKT3, ALB, ANKRD37, ANKZF1, AOC3, AP2A2, APOA1, AQP12A, ARAP1, ARHGEF2, ARNT, ARPC3, ARX, ASGR2, ASRGL1, ATF3, ATG16L1, ATP1A3, ATP6V1D, ATP7A, AURKA, AXL, BAG3, BCL9L, BCR, BHMT2, BIRC2, BIRC6, BLMH, BLNK, BLVRB, BMPR1A, BRAF, BRD3, BRPF3, BTK, BUD31, CAD, CAMK2G, CAPG, CARS1, CASP6, CASP7, CBS, CBX4, CCNB2, CCND1, CCNK, CCRL2, CD24, CD55, CD58, CD99, CDC20, CDC25B, CDK16, CDK2, CDK4, CDK6, CDKN2B, CDX1, CEBPA, CEMIP2, CEP162, CEPT1, CHEK2, CHN1, CHRM1, CLK2, CLPP, COASY, CORO1A, COX4I1, COX7B, CRABP2, CRAT, CREB1, CREB3, CREB3L1, CRKL, CRY1, CS, CTDSP1, CTNNB1, CTSH, CTTN, CUL2, CXXC4, CYB5A, CYP51A1, DAPK3, DDC, DDX5, DEK, DGKD, DHRS2, DIAPH2, DKC1, DLC1, DNAJB12, DNAJB2, DNAJC15, DOK4, DPY30, DUSP14, DUSP7, DUSP9, DYNLL1, E2F4, E2F8, EBP, ECSIT, EGF, EGFR, EIF2AK3, EIF2B3, EIF3J, EIF4B, EIF4EBP1, ELF3, ELK1, ELP1, ENPP1, EPDR1, EPHA6, EPN2, EPOR, ERBB3, ERBB4, ERCC3, ETNK1, ETS1, ETS2, EXOSC4, EXT1, F3, FAF1, FBP1, FBXL20, FDXR, FER, FGF10, FGFR2, FGFR3, FKBP3, FLT4, FOSL2, FOXA2, FRAT1, FZD4, G3BP2, GABPB2, GALC, GALNS, GFPT1, GLUD1, GMEB1, GNAI1, GNB1L, GNB5, GNG5, GOT2, GPR101, GPR137, GPR141, GPR26, GPR27, GPR65, GPR78, GPRC5B, GRK5, GSK3A, HAL, HARS1, HDAC2, HDAC8, HES1, HLA-DQB1, HLF, HMGB3, HMGN5, HOMEZ, HOXA5, HOXA6, HOXB2, HPRT1, HRAS, HSD17B11, HSD17B7, IDH2, IDH3B, IFRD2, IGFBP4, IGFBP7, IKBKE, IL23R, IL2RB, IL4, IMPA1, ING3, IRAK2, IRGM, IRS2, ISOC1, ITSN1, JAZF1, KARS1, KAT2B, KCNK15, KCTD2, KCTD5, KDR, KHDC4, KIF14, KLF10, KNG1, L3MBTL4, LAP3, LATS1, LATS2, LHX4, LIPT1, LMNB2, LONRF2, LRP10, LRP4, LTB, LTBR, MAP2K4, MAP3K2, MAP3K4, MAP3K5, MAP3K8, MAP7, MAPK13, MAPK14, MAPK8, MAPKAP1, MAS1L, MAT2A, MAX, MBD6, MCM2, MCOLN1, MCTS1, MDH1, MECOM, MED26, MED7, MEF2A, MEF2C, MEN1, MERTK, MFAP3, MKNK1, MLH1, MMEL1, MPI, MTOR, MTRR, MYBL2, MYC, MYCBP2, MYLK, NADSYN1, NANOG, NBR1, NCOA3, NCOA6, NDUFC1, NDUFS1, NEK6, NF2, NFIL3, NFKB2, NFKBIE, NISCH, NLK, NMI, NMNAT2, NMRAL1, NPEPL1, NPFFR2, NPTN, NQO2, NR0B2, NR1H2, NRAS, NRIP1, NSFL1C, NT5DC2, NUCLEOLIN, NUDT5, OPA1, OXSR1, P3H2, P4HA2, PABPC1, PANK2, PAPOLA, PAX5, PAX8, PCBD1, PCDH15, PCGF2, PDCD2, PDE12, PDHX, PDPK1, PDXP, PEBP1, PFAS, PGBD1, PGM1, PHACTR1, PHF1, PHKA1, PHKB, PIAS2, PIK3C2A, PIK3CA, PIK3CB, PIK3R1, PIK3R4, PLAUR, PLCG1, PLD1, PLEKHJ1, PLPBP, PLSCR3, PMM1, POLQ, POLR2K, POLR3F, POLRMT, POT1, PPARA, PPARG, PPAT, PPIA, PPIB, PPP2CB, PPP2R1A, PPP2R5A, PRCP, PRKAA1, PRKACA, PRKAR1B, PRKCB, PRKCE, PRKCZ, PSAP, PSAT1, PSEN2, PSMA8, PTCH1, PTEN, PTHLH, PTK2, PTP4A1, PTPN22, PTS, QRSL1, RAB21, RAD9A, RAI14, RARB, RASA1, RBM14, RELN, RETSAT, RFX6, RGS19, RHEB, RHOBTB1, RIDA, RNF186, RNLS, RPL22, RPP40, RPS6KA1, RPTN, RRP1B, RSPH1, RUNX1, RUVBL2, S100A6, SATB2, SCARB1, SDHA, SDHB, SERINC3, SGK1, SGK3, SIRT2, SIRT7, SLC16A3, SLC22A5, SLC25A15, SLC25A20, SLC2A4RG, SLC2A6, SLC30A10, SLC38A1, SLC6A14, SLC7A5, SLIRP, SMAD2, SMAD7, SMARCA5, SMARCB1, SNCA, SNW1, SOX3, SP100, SP140L, SPA17, SRGAP2, SRRT, SRSF2, SSBP4, ST14, STAT1, STK3, STK36, STMN1, STRN4, STXBP2, SUCNR1, SULT1A1, SULT2A1, SUPT16H, SUPT3H, SUPT5H, SYT1, TAB3, TADA2A, TANK, TARDBP, TBPL1, TEAD4, TESK1, TGFB1, THRAP3, TIAM1, TIMM17B, TIMP3, TLR7, TNFRSF19, TNPO3, TPRKB, TRAF5, TRAF6, TRAK2, TRAM2, TRIB1, TRIM2, TRIM32, TRRAP, TUBA1A, TXNL1, TXNRD2, TYRO3, UBE2L6, UBL5, UBR7, UGP2, UMODL1, UNG, USP16, UTS2R, UVRAG, VARS1, VCAN, VEGFD, VKORC1, VRK1, VRK2, WNT11, WNT5A, WT1, XBP1, XRCC4, YAF2, YAP1, YES1, ZBTB26, ZBTB49, ZFP1, ZFP28, ZKSCAN2, ZNF140, ZNF219, ZNF22, ZNF232, ZNF267, ZNF543, ZNF546, ZNF597, ZNF785, ZPBP2, ZRANB2, ZRSR2, ZSCAN4

Column: pone.0325700.s010.xlsx-Table_S4-Unnamed_1
Genes (536): AATF, ABCA1, ABCA3, ACADS, ADAR, ADGRD1, ADGRE5, ADI1, ADNP2, AFF4, AKAP13, AKAP9, AKT1, AKT2, AKT3, ALDH5A1, ALG5, ALMS1, AMIGO3, ANXA2, ANXA5, AP2M1, APC, ARF1, ARFIP2, ARHGEF7, ARID5B, ATF2, ATF3, ATG16L2, ATM, ATMIN, ATP5F1B, ATP5PB, ATP6V0C, ATP6V1D, ATP6V1F, AURKA, AURKB, AXIN2, B4GALT4, BAD, BAG6, BAZ1B, BCKDHA, BCL2L1, BCL3, BDKRB2, BICRA, BID, BIRC5, BRAF, BRCA1, BRCA2, BTG1, C2CD2, CA2, CAB39, CALR, CAMK2G, CAMSAP2, CARD9, CASD1, CASP7, CAV1, CCN2, CD44, CDA, CDC25A, CDC25B, CDC42SE1, CDC45, CDH1, CDK10, CDK6, CDX2, CEBPG, CEBPZ, CEP162, CEP43, CEP57, CEPT1, CERK, CFL1, CHEK1, CHRM1, CLIC4, CLK3, CNOT3, COBL, COG7, COX5A, COX5B, COX6C, CPE, CPSF4, CPT2, CRADD, CREB3, CREG1, CRKL, CSF3, CSNK1D, CSNK2B, CTNNB1, CTNND1, CTSL, CTSV, CTTN, CXADR, CYB561, CYB5B, CYB5R3, CYP24A1, CYP51A1, DACH2, DDB2, DERA, DGKA, DHFR, DHX8, DLC1, DLGAP5, DMTF1, DNAJB1, DNAJB2, DNAJC12, DNAJC15, DNM1, DNM1L, DNMT1, DNTTIP2, DOK4, DPYD, DRC8, DUSP14, DUSP2, E2F1, EAPP, EIF4B, EIF4EBP1, ELAVL1, ELK1, EPHA3, EPOR, ERBB3, ERH, ERLIN1, ETS1, ETV5, EVL, EXT1, FADD, FADS2, FAM120A, FASN, FERMT1, FGA, FGFR1, FGFR3, FKBP8, FLT3, FLT4, FOS, FOXJ2, FOXP4, FOXR1, FUT1, FZD1, FZD5, FZD8, GALC, GALE, GALNS, GATA2, GATA6, GATB, GBGT1, GET1, GGCT, GGPS1, GGT1, GMEB1, GNB1, GNB1L, GPC1, GPR119, GPR153, GPR174, GPR55, GPR65, GPR78, GPX3, GRK2, GSK3A, GSTZ1, H2BC5, HACD3, HADHA, HARS1, HCN3, HDAC11, HDAC2, HEATR1, HERPUD1, HGS, HK1, HMGB1, HNF4A, HOXB7, HOXC10, HOXC9, HPD, HSPB1, HYAL2, ICAM1, ICMT, ID2, ID3, ID4, IDH3B, IFNG, IFNGR2, IGF1R, IKZF5, IL11RA, IL13, IL18RAP, IL20, IL4, ILK, IMPA2, INPP1, ITGAE, JAK1, JAK2, JPT2, JUN, KCNJ11, KCNMA1, KCTD2, KDELR3, KDR, KHDC4, KIF20A, KIT, KITLG, KNG1, KRAS, KSR2, KYAT1, LANCL1, LGR6, LHX4, LIAS, LIF, LRP4, LRRC18, LSP1, LYPD3, LZIC, M6PR, MAD2L1BP, MAP4K4, MAPK9, MB, MBD6, MBOAT7, MCM3, MCTS1, ME1, MED1, MED21, MED4, MET, METAP2, METRN, MGAT1, MGLL, MPL, MRGPRF, MRPL18, MSRB2, MSX1, MTAP, MTOR, MTSS1, MXI1, MYC, MYL9, NDUFA3, NDUFB6, NDUFB7, NEK2, NFE2L2, NFKB1, NNT, NOS3, NPEPL1, NPM1, NR2F1, NRIP1, NSDHL, NT5C2, NT5DC2, NTRK1, NUAK1, NUDT6, NUP62, OGFOD1, ORMDL3, OTX1, OVCA2, P4HA2, PAFAH1B1, PAPOLA, PARG, PBX1, PCBD1, PCK2, PCM1, PDCD2, PDGFRA, PDGFRB, PDHB, PDIA4, PDXK, PEPD, PEX11A, PFAS, PFDN2, PGM1, PGRMC1, PHB2, PHKB, PHKG2, PIK3C2B, PIK3CD, PIK3R3, PKN2, PLA2G2A, PLCB3, PLD1, PLOD3, PLP2, PLXNA1, POLD4, POLR2I, PON3, PPARGC1B, PPIA, PPIH, PPP1CA, PPP1CC, PPP1R14B, PPP1R8, PRCC, PRCP, PRDX1, PREB, PRKAG3, PRKCE, PRKCI, PRKCZ, PRMT1, PRP4K, PRSS23, PSMD5, PSRC1, PTEN, PTGR1, PTK2, PXN, QRSL1, QTMAN, RAB3GAP1, RAD23B, RAI14, RALBP1, RASA1, RASSF1, RBBP8, RBKS, RDX, RELB, RFNG, RFX5, RHOD, RNASE4, RND3, RNF125, RNF14, RNPS1, RORC, RPL7, RPP38, RPS14, RPS3, RPS6, RPS6KA1, RPS9, RUFY1, RUVBL1, RUVBL2, RYK, S100A11, SALL4, SAR1B, SCAP, SCCPDH, SEC14L1, SEC16A, SEC24B, SFN, SHH, SIAH1, SIK3, SIRT5, SKP2, SLC11A2, SLC16A3, SLC25A14, SLC25A4, SLC25A6, SLC29A2, SLC39A6, SMARCA4, SMARCA5, SMG7, SMU1, SMURF1, SMURF2, SNAPC1, SNW1, SNX13, SOX11, SPR, ST3GAL5, ST6GALNAC2, STAT1, STAT4, STAT6, STIMATE, STK33, STK38, STUB1, STX1A, SULT2A1, SYF2, SYT1, TARDBP, TBX2, TBXA2R, TCF12, TCTA, TDRD3, TEK, TERF1, TERF2IP, TESK1, TEX10, TFE3, TFRC, TGDS, TGIF2LY, THAP11, THBD, THRAP3, TIMM17B, TJP1, TLE2, TM7SF2, TMEM109, TMEM50A, TMEM97, TNFRSF13C, TNPO3, TOPBP1, TRADD, TRAF2, TRAFD1, TRAP1, TRIP10, TSLP, TSN, TSPAN6, TTC3, TTR, TUBB3, TXNL4B, TXNRD1, UBE2L6, UBR7, UCHL1, UGP2, UIMC1, USP16, USP47, USP9X, UTS2R, VAV3, VEGFA, VEGFD, VN1R2, WASF3, WASHC5, WFS1, WNT1, WNT10B, WT1, WWTR1, XBP1, XPNPEP3, YME1L1, YTHDF1, YTHDF2, YWHAH, ZBTB24, ZFP36L2, ZKSCAN2, ZMIZ1, ZMYND11, ZNF136, ZNF175, ZNF273, ZNF281, ZNF300, ZNF395, ZNF418, ZNF558, ZNF559, ZNF621, ZNF768, ZNF785, ZNF792, ZNHIT3

Column: pone.0325700.s011.xlsx-Table_S5-Unnamed_24
Genes (328): ACAP3, ACIN1, ACTL6A, ACTR3B, ACTR5, ACTR8, AGAP3, AHCTF1, ALYREF, ANAPC1, ANAPC5, ANAPC7, AP2A2, APEX1, ARAP2, ARF1, ARF4, ARF5, ARF6, ARFGAP1, ARFGEF2, ARRB1, ASAP1, ATM, ATR, ATRX, AURKB, BAZ1B, BAZ2B, BCL7C, BIN1, BIRC2, BIRC6, BRCA1, BRD7, BRD8, BUB1, BUB1B, BUB3, CASC3, CCNA2, CCNB1, CCNB2, CCND2, CCNE1, CDC16, CDC20, CDC25A, CDC25B, CDC25C, CDC42, CDC45, CDC6, CDC7, CDCA5, CDK1, CDK2, CDK2AP1, CDK4, CDK7, CDT1, CHEK1, CHEK2, CHMP1B, CHMP2B, CHMP4C, CHMP7, CHRAC1, CLTA, CSE1L, CUL2, CUL3, CUL4B, CUL7, CYTH2, DBF4, DCLRE1C, DDB1, DDX11, DDX19B, DNA2, DPF2, E2F1, E2F3, E2F4, E2F5, EIF4A3, EP300, EP400, EPC1, EPC2, EPN2, EPN3, ERCC8, ESCO2, ESPL1, FBXW7, FBXW8, FEN1, FZR1, GIT1, GRK2, GRK6, GSK3B, H2AC25, H2AX, H2AZ1, H2AZ2, HDAC8, HGS, HSPA8, HUWE1, IL2RG, ING3, INO80D, IPO11, IPO8, ITCH, KIF5B, KLHL9, KNL1, KPNA2, KPNA5, KPNB1, LIG1, LIG3, LIG4, MACROH2A1, MAD2L1, MAGOHB, MAU2, MBD2, MCM2, MCM3, MCM4, MCM6, MCM7, MCRS1, MORF4L1, MORF4L2, MRE11, MRGBP, MTA1, MTA2, MTBP, NCBP2, NDC1, NDC80, NEIL3, NUP107, NUP133, NUP155, NUP160, NUP188, NUP205, NUP210, NUP214, NUP37, NUP42, NUP43, NUP62, NUP93, NXF1, NXT2, ORC1, ORC2, ORC3, ORC5, ORC6, PARD6B, PARP1, PARP2, PBRM1, PCNA, PDS5A, PHF6, PIAS4, PIP5K1B, PKMYT1, PLK1, PML, PNKP, POLA1, POLA2, POLD2, POLE2, POLE3, POLE4, POLG2, POLL, POLM, POLR1A, POLR1C, POLR1D, POLR1F, POLR1G, POLR1H, POLR2A, POLR2B, POLR2D, POLR2G, POLR2H, POLR2K, POLR2M, POLR3A, POLR3E, POLR3F, POLR3G, PPP2CB, PPP2R1A, PPP2R5C, PPP2R5E, PRIM1, PRIM2, PRKDC, PRPF19, PTTG1, RAB11FIP3, RAB22A, RAB35, RAB5A, RAB8A, RAD21, RAD50, RAE1, RAN, RBBP4, RBBP7, RBL1, RBL2, RCHY1, RFC2, RFC3, RFC4, RFC5, RNASEH2B, RNPS1, RPA3, RPS27A, RSF1, RUVBL1, SAE1, SGO1, SH3GL1, SH3GLB1, SH3GLB2, SIAH1, SKP2, SMARCA2, SMARCA4, SMARCB1, SMARCC1, SMARCC2, SMARCD1, SMC1A, SMURF1, SMURF2, SNUPN, SNX1, SNX2, SNX3, SRC, SRCAP, SSBP1, STAM, SUMO3, TDP1, TFRC, TGFBR1, TGFBR2, THOC2, THOC3, THOC6, TICRR, TNPO1, TNPO2, TNPO3, TRAF6, TRIM32, TRIM37, TRIP13, TRRAP, TTK, UBA1, UBA2, UBA3, UBB, UBE2B, UBE2C, UBE2E1, UBE2G1, UBE2H, UBE2I, UBE2J1, UBE2K, UBE2M, UBE2N, UBE2O, UBE2S, UBE3A, UBE3C, UBE4A, UBR5, UPF1, UPF3A, UPF3B, USP8, VPS25, VPS36, VPS37B, VPS37C, VPS4B, VTA1, WASHC4, WASHC5, XPO1, XPO4, XPO5, XPO6, XPOT, XRCC1, YEATS4, YWHAB, YWHAG, YWHAQ, YY2, ZFYVE16, ZFYVE9

Column: pone.0325700.s012.xlsx-Table_S6-Table_S6_Protein-Protein_Interaction_Gene_Sets_and_KEGG_Pathway_Results_Post-STRING_Clustering
Genes (578): ABCA8, ACAN, ACAP3, ACIN1, ACSM5, ACTL6A, ACTR3B, ACTR5, ACTR8, ADGRB3, ADGRG7, ADH1B, ADH1C, ADH6, AGAP3, AGR3, AHCTF1, AKR1B10, ALKAL2, ALYREF, AMPD1, ANAPC1, ANAPC5, ANAPC7, ANGPTL1, ANO3, AP2A2, APEX1, APLN, ARAP2, ARF1, ARF4, ARF5, ARF6, ARFGAP1, ARFGEF2, ARL14, ARRB1, ASAP1, ASPA, ASPG, ASXL3, ATM, ATP13A4, ATR, ATRNL1, ATRX, AURKB, B3GALT5, BAZ1B, BAZ2B, BCHE, BCL7C, BEND4, BEX1, BGN, BIN1, BIRC2, BIRC6, BLK, BMP5, BRCA1, BRD7, BRD8, BUB1, BUB1B, BUB3, C3orf85, C6, C7, CA12, CA4, CA9, CADM2, CADM3, CAND2, CASC3, CBX2, CCBE1, CCL19, CCL21, CCL23, CCN5, CCNA2, CCNB1, CCNB2, CCND2, CCNE1, CD79A, CDC16, CDC20, CDC25A, CDC25B, CDC25C, CDC42, CDC45, CDC6, CDC7, CDCA5, CDH19, CDHR2, CDK1, CDK2, CDK2AP1, CDK4, CDK7, CDKN2A, CDT1, CELSR3, CFAP251, CHEK1, CHEK2, CHL1, CHMP1B, CHMP2B, CHMP4C, CHMP7, CHRAC1, CHRDL1, CHST4, CILP, CLDN2, CLEC17A, CLTA, CNTFR, CNTN1, CNTN3, COL28A1, CPED1, CRHBP, CRTAC1, CSE1L, CTHRC1, CTNNA3, CTNND2, CUL2, CUL3, CUL4B, CUL7, CXCL12, CXCL13, CXCL5, CYP3A4, CYS1, CYTH2, DBF4, DCLRE1C, DCN, DDB1, DDX11, DDX19B, DES, DNA2, DNASE1L3, DPF2, DPF3, DPT, DSCAML1, E2F1, E2F3, E2F4, E2F5, EDIL3, EEF1A2, EIF4A3, EP300, EP400, EPC1, EPC2, EPHA7, EPHX4, EPN2, EPN3, ERCC8, ERFE, ESCO2, ESM1, ESPL1, EYA2, FABP1, FAM163B, FBXW7, FBXW8, FCRL3, FCRL5, FEN1, FGF10, FOXP2, FZR1, GABRB3, GABRD, GBA3, GFRA1, GFRA3, GGT6, GHR, GIT1, GLDN, GLP2R, GLS2, GNAO1, GPM6A, GREM2, GRK2, GRK6, GSK3B, GSTM5, H2AC25, H2AX, H2AZ1, H2AZ2, HAND2, HBA2, HBB, HDAC8, HGS, HHIP, HMGCLL1, HOGA1, HPGD, HSPA8, HUWE1, IGF1, IL2RG, ING3, INO80D, IPO11, IPO8, IQGAP3, IRF4, ITCH, JCHAIN, KCNH8, KCNJ16, KIF5B, KLHL9, KLK10, KLK11, KLRF1, KNL1, KPNA2, KPNA5, KPNB1, KRT80, L1CAM, LAMA1, LEF1, LIFR, LIG1, LIG3, LIG4, LILRB5, LOC102723407, LOC102724971, LOC124900418, LRAT, LRP1B, LRRC19, LRRC4C, LRRC55, LRRN3, LTK, LYVE1, MACC1, MACROH2A1, MAD2L1, MAGOHB, MAPT, MAU2, MBD2, MCM2, MCM3, MCM4, MCM6, MCM7, MCRS1, MEGF10, MEP1B, MFAP4, MMP11, MMP7, MOGAT2, MORF4L1, MORF4L2, MRE11, MRGBP, MS4A1, MT1E, MT1F, MT1G, MT1H, MT1M, MT2A, MTA1, MTA2, MTBP, MUC6, MYBL2, MZB1, NAT2, NCAM1, NCBP2, NDC1, NDC80, NEGR1, NEIL3, NGFR, NOL4, NOX4, NPW, NPY1R, NRG2, NRG3, NTRK3, NUDT10, NUP107, NUP133, NUP155, NUP160, NUP188, NUP205, NUP210, NUP214, NUP37, NUP42, NUP43, NUP62, NUP93, NXF1, NXPH4, NXT2, OGDHL, OMD, ORC1, ORC2, ORC3, ORC5, ORC6, OTX1, P2RY12, P3H2, PARD6B, PARP1, PARP2, PBLD, PBRM1, PCDH9, PCK1, PCNA, PDS5A, PDX1, PDZRN4, PEG3, PHF6, PHLDA1, PI15, PI16, PIAS4, PIK3C2G, PIP5K1B, PKMYT1, PLAC8, PLCXD3, PLIN1, PLK1, PLP1, PLPP4, PML, PNKP, PNOC, POLA1, POLA2, POLD2, POLE2, POLE3, POLE4, POLG2, POLL, POLM, POLR1A, POLR1C, POLR1D, POLR1F, POLR1G, POLR1H, POLR2A, POLR2B, POLR2D, POLR2G, POLR2H, POLR2K, POLR2M, POLR3A, POLR3E, POLR3F, POLR3G, PPP1R1A, PPP2CB, PPP2R1A, PPP2R5C, PPP2R5E, PRELP, PRIM1, PRIM2, PRIMA1, PRKAR2B, PRKDC, PRPF19, PRSS22, PTH1R, PTP4A3, PTTG1, RAB11FIP3, RAB22A, RAB35, RAB5A, RAB8A, RAD21, RAD50, RAE1, RAN, RASD2, RBBP4, RBBP7, RBL1, RBL2, RBM24, RCHY1, RDH16, RELN, RFC2, RFC3, RFC4, RFC5, RIC3, RNASEH2B, RND2, RNF150, RNPS1, RPA3, RPS27A, RPS6KA6, RSF1, RSPO2, RUVBL1, SAA2, SAE1, SCARA5, SCG2, SCN7A, SEMA3E, SERPINE1, SFRP1, SFRP4, SFRP5, SGCA, SGO1, SH3GL1, SH3GLB1, SH3GLB2, SHISAL1, SIAH1, SIX4, SKP2, SLC13A2, SLC38A4, SLC51B, SLC6A20, SLC7A11, SLCO4C1, SLITRK6, SMARCA2, SMARCA4, SMARCB1, SMARCC1, SMARCC2, SMARCD1, SMC1A, SMURF1, SMURF2, SNUPN, SNX1, SNX2, SNX3, SOX10, SPINK5, SRC, SRCAP, SRPX, SSBP1, ST8SIA6, STAB2, STAM, STC2, STRIP2, SUMO3, TACSTD2, TBX15, TCF21, TDP1, TENM1, TFRC, TGFBR1, TGFBR2, THBS4, THOC2, THOC3, THOC6, TICRR, TMEM100, TMEM82, TNFRSF17, TNPO1, TNPO2, TNPO3, TNXB, TP73, TRAF6, TRHDE, TRIM32, TRIM37, TRIP13, TRRAP, TTK, TTR, UBA1, UBA2, UBA3, UBB, UBE2B, UBE2C, UBE2E1, UBE2G1, UBE2H, UBE2I, UBE2J1, UBE2K, UBE2M, UBE2N, UBE2O, UBE2S, UBE3A, UBE3C, UBE4A, UBR5, UHRF1, UPF1, UPF3A, UPF3B, USP8, VPS25, VPS36, VPS37B, VPS37C, VPS4B, VSIG2, VTA1, VWA2, WASHC4, WASHC5, WDR17, WDR72, WNT2, XPO1, XPO4, XPO5, XPO6, XPOT, XRCC1, YEATS4, YWHAB, YWHAG, YWHAQ, YY2, ZFYVE16, ZFYVE9, ZG16, ZIC2

Column: pone.0325700.s013.xlsx-Table_S7-Table_S7_Common_driver_genes_of_6_cancers_queried_through_4_databases
Genes (302): ABCA13, ABCF2, ACOXL, ACVR1B, ACVR2A, ADAMTS3, ADD2, AFDN, AFF3, AHI1, AKT1, AKTIP, AMER1, ANK1, ANTXR1, APC, ARHGAP5, ARHGEF10, ARID1A, ARID1B, ARPC1B, ASTN2, ASXL1, ASXL2, ATM, AURKA, AXIN1, AXIN2, BAX, BCL10, BCL9, BCL9L, BCOR, BCORL1, BIRC6, BMPR1A, BRAF, BRINP3, BUB1, BUB1B, C6orf136, CAMTA1, CARD11, CASP8, CCDC102A, CCND1, CCNE1, CDC27, CDH1, CDK12, CDKN2A, CHD4, CHD7, CHEK2, CNTNAP2, COL5A1, CSMD3, CSTF3, CTCF, CTNNA1, CTNNB1, CTNND1, CYLD, DAO, DBF4, DCAF12L2, DCC, DDX20, DENND2C, DGKA, DIAPH1, DICER1, DLC1, DMD, DMXL2, DNAAF5, DRD3, DUSP16, EDNRB, EGFR, EI24, EIF3E, EIF4A2, ELF3, EP300, EPHA7, EPHB1, EPHB2, ERBB2, ERBB3, ERBB4, ETV1, EVC2, FAM171B, FANCD2, FAT1, FAT3, FAT4, FBXW7, FGF13, FGFR1, FGFR2, FGFR3, FLCN, FLYWCH1, FSTL5, FXR1, FZD3, GDF5, GLI1, GNAS, GORASP1, GPC6, GRHPR, GRIN2A, GRM8, HLA-A, HMCN1, HRAS, HSPA1L, HTR3C, HYDIN, IL13RA1, IL7R, ING1, IRAG1, ITGAV, ITIH1, JAK1, JUN, KCNB2, KDM2B, KDM6A, KIF2B, KLF5, KMT2C, KRAS, KTN1, LARP4B, LATS2, LIFR, LIMK1, LPP, LRP1B, LRRC7, LRTM3, MAGEC2, MAML3, MAP2K1, MAP2K4, MAP2K7, MAP3K1, MAP7, MAPK8IP1, MARK2, MET, MGAT3, MIER3, MITF, MLH1, MLH3, MOV10, MSH2, MSH3, MSH6, MTOR, MTUS2, MUC16, MUC17, MUC20, MUC4, MUC6, MUTYH, MYBL2, MYH9, MYO18B, MYO1B, NAT10, NBEA, NCAPD3, NCOR2, NEK2, NF1, NKTR, NRAS, NRCAM, NRG1, NTRK1, NTRK2, NTRK3, OBSCN, OCRL, ODC1, OR10A7, OR2W3, PABPC1L, PACSIN1, PAK5, PAN3, PARP4, PAX7, PCBP1, PDE4DIP, PDGFRL, PERM1, PIEZO2, PIK3CA, PIK3R1, PMS2, POLD1, POLE, POLG, PPP2R1A, PREX2, PRKCQ, PRKG1, PTEN, PTPN11, PTPN12, PTPRD, PTPRJ, PTPRK, RAD54B, RAF1, RANBP9, RB1, RBM10, RBM12, RET, RNF43, RNF6, ROBO2, ROCK1, RPAP1, RRN3, RSPO2, RSPO3, RUFY1, SACS, SALL1, SALL4, SAMM50, SEMA6D, SERPING1, SETD1B, SETDB1, SFRP4, SIN3A, SIRPA, SLC34A2, SMAD2, SMAD3, SMAD4, SMARCA4, SOAT1, SOX9, SPMIP4, SRC, SRRT, SSH1, STAG1, STAT3, STK11, STK26, SUPT3H, SYNCRIP, SYNE1, SYNGR2, TAF1L, TBX3, TCERG1, TCF7, TCF7L2, TDRD1, TET1, TEX14, TGFBR2, TGIF1, THBS2, TLR2, TMEM201, TMPRSS11A, TP53, TPTE2, TRPS1, TSC2, TSHZ3, TTN, TWIST2, UBR1, USP5, USP6, USP9X, VTI1A, WDCP, WDR86, WNT9B, ZFHX3, ZFP36L2, ZMYM3, ZNF208, ZNRF3

Column: pone.0325700.s013.xlsx-Table_S7-Unnamed_1
Genes (172): ACVR2A, ADH1B, AHCTF1, AKAP9, ALB, ALK, AMPH, APC, APOB, ARID1A, ARID1B, ARID2, ATM, AXIN1, AXIN2, AZIN1, BABAM2, BAP1, BAZ2B, BCR, BPTF, BRAF, BRCA2, BRD7, BRD8, CACNA1D, CARD11, CASP8, CCDC178, CCND1, CCNE1, CD209, CDH11, CDK12, CDKN1A, CDKN1B, CDKN2A, CDKN2B, CIC, CLTC, CLTCL1, CREB3L3, CREBBP, CSMD3, CTNNA2, CTNNB1, CYP2E1, DCC, DDR2, DHX9, DMXL1, DNAJB1, DNMT3A, DSE, EEF1A1, ELMO1, EP300, EPHA7, ERBB4, ERRFI1, FAT3, FAT4, FBF1, FBLN2, FCRL1, FGF19, FGFR1, FGFR2, FGFR3, FLT4, G6PC1, GATA3, GMPS, GNAQ, GNAS, GPATCH4, GRIN2A, GXYLT1, H1-2, H4C2, HNF1A, HNRNPA2B1, IDH1, IGSF10, IL6ST, IL7R, IRF2, KEAP1, KLF4, KMT2A, KMT2B, KMT2C, KMT2D, KRAS, LEF1, LRP1B, LZTR1, MAP2K3, MAP3K1, MAPK1, MEN1, MET, MPL, MTOR, NBEA, NCOR1, NCOR2, NF1, NF2, NFE2L2, NLRP1, NOTCH1, NOTCH2, NRAS, NRG1, NTRK1, NTRK2, NTRK3, OTOP1, PABPC1, PIK3CA, PMS2, POLD1, PREX2, PRKACA, PTEN, PTPN13, PTPRC, PTPRT, RANBP2, RB1, RET, RGPD3, RNF213, ROS1, RP1L1, RPL22, RPS6KA3, RUNX1T1, SAMD9L, SDHA, SETD2, SETDB1, SF3B1, SMAD2, SMARCA4, SMO, SPAG17, SRCAP, STAT3, TAL1, TCF7L2, TERT, TET1, TFG, TOP1, TP53, TPR, TSC1, TSC2, UBR3, USP25, USP6, USP8, USP9X, WNK2, WWP1, ZFHX3, ZIC3, ZNF226, ZNF429, ZNF521

Column: pone.0325700.s013.xlsx-Table_S7-Unnamed_2
Genes (104): ACVR1B, ACVR2A, AKT2, ALPK1, APC, ARHGAP5, ARID1A, ARID1B, ARID2, ATM, ATRX, BCOR, BCORL1, BRAF, BRCA1, BRCA2, CALD1, CCNE1, CDH10, CDK12, CDKN2A, COL1A1, COL6A6, CSMD3, CTNNA2, CTNND2, CUX1, DAXX, DCC, DISP2, DROSHA, ELF3, EP300, FAM135B, FAT1, FAT3, FAT4, FBLN2, FBXW7, FCRL4, FGFR1, FGFR2, FGFR3, FMN2, GNAS, HIF1A, HIVEP1, IRS4, ITPR3, JAG1, KALRN, KDM5C, KDM6A, KMT2C, KMT2D, KRAS, LATS1, LPA, LRP1B, MACF1, MAP2K4, MAP3K13, MARK2, MEN1, MYCBP2, NBEA, NF2, NFATC2, NRG1, NTRK1, NTRK2, NTRK3, PALB2, PBRM1, PCBP1, PEG3, PIK3CA, PLXNB2, PREX2, PTPN3, PTPRD, PTPRT, RBM10, RET, RNF43, SDK2, SETD1B, SETD2, SETDB1, SF3B1, SIN3B, SMAD3, SMAD4, SMARCA4, SPTB, STK11, TGFBR1, TGFBR2, TLE4, TP53, TP53BP2, TRIM24, U2AF1, WT1

Column: pone.0325700.s013.xlsx-Table_S7-Unnamed_3
Genes (125): A2ML1, ACVR2A, ALDH5A1, APC, AR, ARHGEF11, ARID1A, ARID2, ATM, ATP8B1, ATR, AXIN2, B2M, BAP1, BCL9, BCL9L, BCLAF1, BCOR, BIRC6, BMPR1A, BRAF, CACNA1C, CACNA1D, CALD1, CAMTA1, CASC3, CASP8, CD209, CDH1, CDH11, CDHR4, CDK12, CDKN2A, CLTCL1, CNBD1, CSMD3, CTNNA1, CTNNA2, CTNNB1, CYLD, CYP4B1, DCSTAMP, DNAH12, ELF3, EPHA3, ERBB2, ERBB3, ERBB4, FAT3, FAT4, FBN3, FBXW7, FGFR2, FOXO1, GRIN2A, GSDMC, GYPC, HTR7, ITGAV, KASH5, KMT2C, KMT2D, KRAS, LRP1B, LRRC18, MAP2K7, MAP3K1, MUC6, MYH9, NBEA, NCOA2, NIN, NRAS, NRG1, NSD1, PBRM1, PCBP1, PIK3CA, PIK3R1, POLE, PPP3CA, PRDM2, PRKCB, PTEN, PTK6, PTPN13, PTPRD, PTPRT, PWWP2A, PZP, RASA1, RB1, RBM10, RECQL4, RELA, RHOA, RNF43, RRS1, SEMG2, SETD1B, SFRP4, SMAD2, SMAD3, SMAD4, SMARCA4, SOHLH2, SOX9, TCF7L2, TET1, TGFBR2, TGIF1, TNS4, TOP2A, TP53, TRIM49C, TSC1, TSC2, TTBK2, U2AF1, UBR5, WNK2, ZFHX3, ZFP36L2, ZNF814, ZNRF3

Column: pone.0325700.s013.xlsx-Table_S7-Unnamed_4
Genes (180): ABCB1, ABCG2, ACTL7B, ACVR1B, ACVR2A, AJAP1, AKAP6, AKAP9, APC, AR, ARID1A, ARID1B, ARID2, ASXL1, ATM, AXIN1, B2M, BAP1, BIRC6, BRAF, C3orf62, C6orf118, CANT1, CBL, CCDC102B, CD1A, CDH1, CDH11, CDKN1B, CDKN2A, CDX2, CHD4, CHL1, CLIP1, COIL, CREBBP, CRISPLD1, CSMD3, CTNNB1, CTNND2, CYP7B1, DCC, DNAH7, DOCK2, ELF3, ELMO1, EP300, EPHA2, EPHA3, ERBB2, ERBB4, EYS, F5, FAT1, FAT4, FBXW7, FMN2, FTO, GATAD1, GLI1, GNAS, GPATCH8, GRIN2A, GRM3, H2AC17, H2BC17, H3C2, HDAC4, HECW1, HLA-A, HLA-B, IL7R, INSYN2B, IRAK4, JAK1, KAT6A, KCNQ3, KCNU1, KDM6A, KMT2A, KMT2C, KMT2D, KRAS, LBP, LIN7A, LRP1B, LRRK2, MAP2K4, MAP2K7, MAP3K1, MBD6, MMP24, MSH3, MSN, MTERF3, MTG2, MUC6, MYD88, MYH9, MYO18B, NAV3, NBEA, NCOR2, NF1, NFE2L2, NIPBL, NKX2-1, NOTCH1, NOTCH2, NSD1, NTRK3, NUAK1, NUMA1, NUTM1, OPALIN, PBRM1, PCDH17, PCDH9, PIK3CA, PIK3R1, PNLIPRP3, POLD1, POLQ, PPM1D, PREX2, PTCH1, PTDSS1, PTEN, PTPRD, PTPRT, RAP1GDS1, RASA1, RB1, RNF213, RNF43, ROBO2, RPGRIP1L, RPL22, SCN10A, SCN3A, SDCCAG8, SEMA5A, SETBP1, SETD1B, SFRP4, SIN3A, SLC39A12, SLIT2, SLIT3, SMAD4, SMARCA4, SOX2, SPART, STK11, SYNE1, TCF12, TEC, TGFBR1, TGFBR2, TLL1, TLR2, TLR4, TLR5, TLR7, TLR9, TP53, TRAF3, TRAF6, TRIM58, TRPA1, TRRAP, TSC2, TSHZ3, UNC13C, WDR74, ZBTB16, ZFHX3, ZNF208, ZNF331, ZNF750

Column: pone.0325700.s013.xlsx-Table_S7-Unnamed_5
Genes (91): ACVR1B, ACVR2A, ADGRG4, ALB, ANK1, APC, AR, ARAF, ARID1A, ARID1B, ARID2, ASXL1, ATM, ATP10A, BAP1, BCL3, BCOR, BRAF, BRCA2, BRPF3, CCND1, CCT8L2, CDH11, CDKN1A, CDKN1B, CDKN2A, CTNNA2, CTNNB1, ELF3, EP300, EPHA2, ERBB2, ERBB3, ERBB4, FBF1, FBLN2, FBXW7, FGFR2, GNAS, GOPC, GPAT4, GRIN2A, HMCN1, IDH1, IDH2, KDM6A, KDR, KEAP1, KMT2C, KMT2D, KRAS, LAMA2, LRRIQ1, MAGEA1, MAP2K4, MSH3, MYH11, NCOR1, NDC80, NF1, NF2, NRAS, P4HTM, PBRM1, PCDHA13, PEG3, PIK3CA, PIK3R1, PTCH1, PTEN, PXMP4, QKI, RADIL, RASA1, RB1, RBM10, RNF43, ROBO2, ROS1, SAV1, SF3B1, SMAD4, SMARCD1, STK11, TERT, TGFBR2, TP53, TRRAP, TSC2, USP9X, XIRP2
